Source: Rummagene, which extracts columns of genes from supplementary tables. Genes are given as human symbols even where the study used another organism, and not in the table's order.

Genes (475): BRIP1, DDB1, RIGI, CHFR, POLB, NABP2, MTA1, DCLRE1A, KEAP1, SMARCC2, EED, MAU2, UHRF1, PARP1, DTL, APOBEC3G, SMARCD1, EME1, APOBEC4, SMARCAD1, CBX8, MCM6, NSD3, RAD21, MSH3, XPA, RFWD3, DROSHA, PRPF19, FBXW7, TOPBP1, APOBEC3F, THOC7, ERCC5, SUPT16H, RAD51C, PIAS1, RAD51, GTF2H1, POLM, POLD1, SLX1A, DMAP1, UBA2, SCMH1, GTF2H2, HLTF, RPA4, CHD1L, SMC4, NABP1, SMG1, OGG1, RAD54B, RAD23A, SRCAP, PMS1, UBE2B, SUZ12, SMUG1, HUS1B, SYCP1, UBE2N, TCEA1, SYCP3, KAT5, FANCB, SUMO3, POLE3, UPF1, HELQ, RPA2, SETD2, REV1, PCGF2, PHC3, INO80B, POLDIP3, CHD3, ERCC4, SMARCB1, POLE4, PBRM1, DNMT3A, POLA1, RFC3, RBBP7, SMARCA4, EZH1, CBX6, BCL7A, POLG, ARID2, INO80E, BMI1, PALB2, DNMT3B, TERF2, H2AX, FBH1, MAD2L2, SMARCA5, APEX1, TELO2, NHEJ1, BACH1, UVSSA, BLM, INO80D, FAAP24, DMC1, FAN1, SMC3, H2AZ1, EME2, MUTYH, RAD51AP1, UIMC1, GTF2H4, MBD4, PCGF1, RNF2, PMS2, TP53I11, CHAF1B, THOC5, RTEL1, SMC1A, TP53BP1, ZNHIT1, RNF4, DDB2, SMARCA2, CHD6, POLI, APOBEC3A, RAD54L2, SUMO1, PHC2, BAZ1A, HUWE1, HIRA, CLSPN, POLR3E, ATP13A2, VPS72, TP53, UCHL5, RUVBL1, ENDOV, CETN2, XRCC5, CCNE1, BARD1, PHC1, DDX3X, SGO1, SYCP2, POLD3, SMARCE1, CDYL, BCL7C, POLK, RAD52, DCLRE1B, BCLAF1, TREX1, FANCE, USP7, PARP2, RING1, HDAC2, TAF15, POLD4, ESCO1, ZRANB3, SKIC2, ERCC8, POLQ, CHD2, FANCF, CHAF1A, MTA3, RBMX, NIPBL, XPC, APTX, CHD4, SAE1, SPO11, SSBP1, POLD2, FANCI, MDM2, CDK7, MDC1, UNG, TOP1, RADX, RAD50, HAT1, ERCC6, MNAT1, USP28, DICER1, NSD2, DNA2, NEIL3, ATRIP, WEE1, BABAM1, NEIL1, CHEK2, XRCC3, PLK1, BCL11B, MLH1, BABAM2, TIMELESS, MCRS1, PSIP1, SMARCAL1, RAD1, RHNO1, UBE2T, TERF1, THOC6, DHX15, HP1BP3, TDG, MTA2, MUS81, ASCC3, GTF3C4, FANCC, ERCC1, POLR2I, PARG, MCM2, INIP, RIF1, TREX2, THRAP3, MIX23, ING3, ATP13A5, INO80C, TDP1, ESPL1, TDP2, USP1, PER1, REV3L, SSRP1, AQR, PIAS4, CHEK1, EP400, FIP1L1, POLH, TP53BP2, MCM10, MSH2, RPA3, SETMAR, TOP2A, PCGF3, YBX3, SHPRH, KAT2A, KAT8, CDK1, STAG2, SMC1B, MMS19, ATR, FANCA, MSH5, INTS6, YEATS4, ASF1A, SUMO2, MORF4L1, RFC2, PDS5B, TONSL, NEIL2, RDM1, NFRKB, GEN1, DNMT1, CREBBP, ARID1A, EPC1, ATRX, SIRT6, CDC40, DDX1, BRCC3, CBX2, PAXIP1, XRCC6, POLG2, PCGF5, DHX36, CHTF18, XRCC1, RFC1, UBE2I, NBN, RNF20, PRKDC, DCLRE1C, IPMK, THOC2, UBE2V2, ERCC3, RFC4, SS18, MBD3, RAD17, PCGF6, MCM7, EXO1, PTN, PNKP, FEN1, SNW1, GTF2H3, RPA1, PHF10, ATM, HNRNPUL2, PIF1, KDM4A, RFC5, UBN1, CCNH, MBD2, RNF168, RAD18, EP300, TOPORS, BUB1, FANCL, THOC3, KAT6B, ACTL6A, WRN, ABRAXAS1, SMARCD2, PARP3, CBX7, INTS3, ALYREF, APOBEC3C, APOBEC3B, NAT10, MPLKIP, ARID1B, DNTT, RECQL5, STAG3, ERCC6L, TOP3A, INO80, NUDT1, ACTR8, EZH2, APOBEC2, PARPBP, PPP4R1, PCNA, SLX1B, AICDA, GTF2H5, MRE11, BRD7, CLK2, BRD9, APOBEC3H, XAB2, ACTR5, MEAF6, APLF, CBX4, RRM2B, LIG1, TRRAP, RBBP8, RAD51D, MMS22L, TFPT, RECQL, SMC2, KAT6A, DPF2, POLE2, HNRNPUL1, DUT, RNASEH1, ERCC2, BCL11A, FAAP20, APOBEC1, DHX8, BAZ1B, BCL7B, MPG, RAD51B, RNF8, GPN1, MSH4, FANCD2, OGA, LIG3, HNRNPA1, KAT2B, SMARCC1, BRD8, RAD23B, STAG1, POLL, APEX2, NTHL1, SRSF1, KAT7, MGMT, THOC1, DDX11, RECQL4, MSH6, UBE2A, POLN, YY1, TOP2B, SLX4, ALKBH2, RUVBL2, SGO2, SPRTN, CLOCK, RNASEH2A, RAD9A, POLE, HUS1, TOP3B, SETX, E2F1, BRCA1, RBBP4, FANCG, WAPL, RAD54L, EWSR1, DHX9, HMGB1, ELP3, DDX5, XRCC2, POLA2, MRGBP, ALKBH3, TIPIN, CHD5, CCNA1, LIG4, XRCC4, REC8, RNF40, MLH3, BRCA2, FANCM, HDAC1, CABIN1
Column: mmc1.xlsx-Sheet1-Gene_Symbol_1
Caption: (Gilbert et al., 2014; Gilbert et al., 2013; Hussmann et al., 2021) (Figure 1B; **Table S1**)  Table S1. List of CRISPRi guide RNAs in prime editing Repair-seq libraries, related to Figures 1 and 2Sequences of each CRISPRi sgRNA spacer and the associated oligonucleotide used to clone lentiviral plasmid libraries for Repair-seq screens (additional details in STAR Methods)

Genes (18): APOBEC3A_B, HAUS3, PRPF31, HAUS7, GTF2H2C_2, C22orf39, BRIX1, HIRIP3, RIBC1, ANKRD49, APOBEC3D, PCGF5, TULP3, TOE1, DHFR, INTS7, SLX1B, TRIP13
Column: mmc1.xlsx-Sheet1-Gene_Symbol_2

Genes (14): FANCF, PRNP, EPHA8, IL2RB, CXCR4, HBB, CTNNB1, EPHA3, CDKL5, RNF2, DNMT1, VEGFA, EMX1, RUNX1
Column: mmc3.xlsx-Chen_et_al_2021_pegRNAs-pegRNA_target_site
Caption: A list of pegRNAs and nicking sgRNAs used in this work is provided in **Table S3**  Table S3. List of sequencing data and guide RNAs from all experiments, related to Figures 1, 2, 3, 4, 5, 6, and 7List of every high-throughput sequencing experiment performed with the associated treatment conditions, sequences of pegRNA and sgRNA used, sequenced amplicons, and names of FASTQ files deposited at the NCBI Sequence Read Archive database under PRJNA735408

Paper: PMC8584034
